Paper: PMC6192781
Source: Rummagene, which extracts columns of genes from supplementary tables. Genes are given as human symbols even where the study used another organism, and not in the table's order.

Column: ijmm-42-05-2353.nxml--Gene_symbol
Caption: selected and this resulted in the identification of a total of 14 novel genes (**Table II**)  Top 14 genes selected by NScoreCYP2D6EP300UNC80TP53SLC9A6SETD1APIK3CDNFE2L2IL18HTR3ACX3CR1CUX1CASP1CAPRIN1
Genes (14): CASP1 CUX1 EP300 CAPRIN1 UNC80 CYP2D6 CX3CR1 NFE2L2 PIK3CD HTR3A TP53 SLC9A6 IL18 SETD1A
